Paper: PMC3275465
Source: Rummagene, which extracts columns of genes from supplementary tables. Genes are given as human symbols even where the study used another organism, and not in the table's order.

Column: 1750-1172-7-5.pdf-2-Gene_information; 1750-1172-7-5.nxml--Unnamed_11
Caption: studies. A total of 41 SNPs are located in LHCGR, PPARG, SRD5A1, HK3, RAP80, SYCP**2**  Loci selected for association analysis in POF and controlsPPARGSRD5A1HK3RAP80intergenicSYCP2LTNFESR1IGF2RPTHB1NBNTGFBR1FSHBANKK1CYP19A1POLGSMAD7BRSK1TMEM150BPGRIGF1MCM8
Genes (21): ANKK1, BBS9, BRSK1, CYP19A1, ESR1, FSHB, HK3, IGF1, IGF2R, MCM8, NBN, PGR, POLG, PPARG, SMAD7, SRD5A1, SYCP2L, TGFBR1, TMEM150B, TNF, UIMC1
